Paper: PMC11658074
Source: Rummagene, which extracts columns of genes from supplementary tables. Genes are given as human symbols even where the study used another organism, and not in the table's order.

Column: 12964_2024_1978_MOESM2_ESM.xlsx-panel_信息-gene_name
Genes (241): BOC, CSPG4, ADAM10, RETN, LAMP2, CLDN4, SIGLEC14, DSG4, CD4, TNFRSF9, CDH12, SIGLEC5, IL3RA, MICA, CEACAM5, TACSTD2, CEACAM1, LGR5, FCGR1A, CD86, ULBP1, CD9, CD63, PROM1, CXCR4, PCDH17, SLC5A12, XCR1, ITGB8, ULBP3, TPBG, AIF1, EFNB2, PCDHA1, CD80, SIGLEC10, CLEC9A, HEPACAM, DSC1, TENM4, CEACAM7, ITGAV, ADGRG1, CLDN1, CD68, ICAM4, FAS, ITGA5, NCAM1, KIT, DSC3, SLC12A1, SIGLEC6, AXL, MUC1, GPA33, CD1C, ALDH1A1, NES, ULBP2, MCAM, CD14, PLXNB1, SIRPA, ITGA6, CD274, EGFR, EPCAM, CDH5, TMEM119, NFASC, CLDN17, VEGFA, SLC34A1, CUBN, ANPEP, CD151, DSCAML1, GPC1, PECAM1, CDH3, SIGLEC11, ITGB3, ITGA1, ICAM3, MUC4, CD24, ITGB4, ALCAM, CAV1, TENM1, IL2RA, CDH4, ITGA2B, ITGA8, CDH17, CLDN6, JAM2, TIMP2, CXADR, DSCAM, NLGN1, CXCR2, PDCD1, IGF2, CDH1, CEACAM4, MICB, TICAM2, CTLA4, DPP4, EPHA2, CD40, LAG3, PCDH1, CXCL16, JAML, FOLH1, AQP1, L1CAM, ABCG2, CDH11, CSF3R, TENM2, CD22, ITGA2, LGALS9, DSG2, MUC16, PCDH19, CEACAM6, ITGB2, CCR4, CR2, CLEC5A, CLDN10, CCR6, CD8A, IL1RAPL1, F11R, PCDH8, CD81, GSN, NECTIN3, EMCN, NPHS1, MMP9, LAMP1, NTRK3, IL6, CLEC4C, HAVCR2, DSG3, LRP2, ITGA4, SDC1, ITGB5, IL2RB, ACE2, ICOS, CR1, CDH13, ITGA11, CPM, NGFR, KLRD1, ADIPOQ, NCR1, PTPRC, CD163, SIGLEC7, CD36, IL7R, NECTIN1, SIGLEC9, CLMP, TMEM204, HLA-DRA, ESAM, CD33, CLDN11, AMIGO2, CLDN3, CCR2, THY1, MADCAM1, CD44, CDH2, CLDN12, PCDHGC3, CEACAM3, CDHR5, SLC12A3, C9, THBD, SIGLEC1, MUC19, CD19, CLDN19, ICAM1, ITGAX, CD28, NT5E, CXCL8, NECTIN4, CD3E, SLC5A2, MPO, CLSTN1, HAVCR1, ITGB7, CLDN8, CADM4, ENG, CDH6, ITGAM, FN1, NECTIN2, CD38, PLAU, APOE, CD27, CADM3, BCAM, ITGB6, AMIGO1, CD5, ICAM2, ITGA9, PDPN, MRC1, ANXA1, ITGB1, ITGAL, VCAM1, LYN, PLAUR, DSC2, AQP2, CEACAM8, ILK
